Source: Rummagene, which extracts columns of genes from supplementary tables. Genes are given as human symbols even where the study used another organism, and not in the table's order.

Genes (9): TLR1 TLR10 TLR2 TLR3 TLR4 TLR5 TLR6 TLR8 TLR9
Column: cpaa-5-013.nxml--Unnamed_0
Caption: reversing this immunosuppressive microenvironment. TLRs constitute a family of highly conserved pattern-recognition receptors (see **Table 1**)  Breakdown of Toll-like receptors: their cellular expression, intracellular location, natural ligandsTLR1TLR2TLR3TLR4TLR5TLR6TLR 7TLR8TLR9TLR10

Paper: PMC3666910
